Paper: PMC9576993
Source: Rummagene, which extracts columns of genes from supplementary tables. Genes are given as human symbols even where the study used another organism, and not in the table's order.

Column: main.nxml--Driver_genes
Caption: activated B (NF-κβ), and Janus kinase/signal transducer and activator of transcription (JAK/STAT) singling cascade (**Table 1**)  Potential driver biomolecules regulated signalling cascades during triple-negative breast cancer prognosis and metastasisTumour cell proliferationMCL-1CDKCXCR4STAT3NONOADSLTEM8BRCA1BET like BRD2/3/4 and BRDTTP53MetastasisCXCR7ICAM1KTN1AKTASAP1Tumour microenvironmentFUT8CRYβB2PIK3CANSDHLTGF-βLOXNPM1 or B23
Genes (17): ACKR3, ADSL, AKT1, ANTXR1, ASAP1, BRCA1, CXCR4, FUT8, ICAM1, KTN1, LOX, NONO, NPM1, NSDHL, PIK3CA, STAT3, TP53
